Gene lists read by software from the paper's tables and supplementary files (Rummagene). Names were converted to human gene symbols, whatever the organism studied; row order is not kept.

Genes (42): KCNK5, SMG6, BCAS3, ZC3HC1, TRIB1, KSR2, ATP2B1, WDR12, PLPP3, SMAD3, HDAC9, ANKS1A, PDGFD, FLT1, NOS3, CXCL12, MIA3, ABO, MRAS, LPL, ADAMTS7, SORT1, EDNRA, SVEP1, JCAD, LIPA, LDLR, IL6R, CETP, ANGPTL4, LRP1, PCSK9, HHIPL1, GUCY1A1, PHACTR1, C2, APOB, SCARB1, TCF21, SH2B3, UBE2Z, SWAP70
Column: Data_Sheet_2.docx-1-Locus
Caption: of the raw genotyping data was performed to filter unqualified genetic variants and samples (**Supplementary Figure S1**)  Click here for additional data file

Genes (19): ATAD3B, FAM13A, RAPH1, MEAK7, ZNF655, CDV3, ABCA13, STRN4, ZNF480, OR5B17, LSM14A, ZNF750, AADAC, ZFYVE26, CYP1A1, SHMT2, UPK1A, OR4D5, ANXA7
Column: Data_Sheet_2.docx-2-Gene; Data_Sheet_2.docx-3-Gene
Caption: of the raw genotyping data was performed to filter unqualified genetic variants and samples (**Supplementary Figure S1**)  Click here for additional data file

Paper: PMC7160370
